Paper: PMC8945629
Gene lists read by software from the paper's tables and supplementary files (Rummagene). Names were converted to human gene symbols, whatever the organism studied; row order is not kept.

Column: advancesADV2020003860.nxml--Gene
Caption: are described in detail in the supplemental Methods. The primer sequences are listed in **Table 2**  Primers and conditions for quantitative polymerase chain reactionGAPDHCXCR5BAFF-RBCMATACIXBP1Pax5IRF4PRDM1
Genes (8): CXCR5 GAPDH IRF4 PRDM1 TNFRSF13B TNFRSF13C TNFRSF17 XBP1
